Paper: PMC5842035
Gene lists read by software from the paper's tables and supplementary files (Rummagene). Names were converted to human gene symbols, whatever the organism studied; row order is not kept.

Column: main.nxml--Marker
Caption: locations in the fibrotic joint display an enhanced proinflammatory state (Tables 2, 3, and **4**)  Synovial Membrane: Primary TKA versus Revision TKAMedian, pg/mLSignificantly increasedIL-8CCL3CCL4IP-10CCL2CCL22CCL17IL-23p40IL-13TNF-αNot significantly differentIL-1αIL-6IL-15IL-1βVCAM-1VEGFIL-16ICAM-1SAAPlGFCCL11CCL13Flt-1IL-4GM-CSFIFN-γIL-10IL-12p70IL-17AIL-2IL-5IL-7TNF-βVEGF-CSignificantly reducedTie-2CCL26CRPFGF2VEGF-D
Genes (23): CCL3, IL4, VEGFD, CCL17, ICAM1, CCL2, CCL26, CCL22, IL13, IL7, IL2, CCL4, CRP, IL17A, IL5, CCL11, FGF2, VEGFA, IL10, CCL13, CXCL10, IL15, IL6
